Source: Rummagene, which extracts columns of genes from supplementary tables. Genes are given as human symbols even where the study used another organism, and not in the table's order.

Genes (5): IL10, IL17A, IL2, IL4, IL6
Column: 12879_2025_Article_12188.nxml-Table_2-Cytokines

Paper: PMC12751508
